Paper: PMC3500566
Gene lists read by software from the paper's tables and supplementary files (Rummagene). Names were converted to human gene symbols, whatever the organism studied; row order is not kept.

Column: v1.xml-Table_2-Markers
Genes (7): TERT CYGB DAPK1 WT1 RASSF1 ARHGAP24 CDH13
